Paper: PMC5039377
Source: Rummagene, which extracts columns of genes from supplementary tables. Genes are given as human symbols even where the study used another organism, and not in the table's order.

Column: jcav07p1915.nxml--Unnamed_0
Caption: Results are graphically illustrated in figure **3**  List of all significant p-values after Bonferroni-correction for multiple testing. For the adjuvant treated subgroup only, just predictive parameters as survival or progression were testedOverall CohortPARP1BRCA1TP73NTHL1XRCC3CDK7MSH2OGG1PRDX5RBX1XRCC1H2AFXMYCPCNACHEK1XRCC2-CDKN2AMLH1Adjuvant CohortERCC1
Genes (19): BRCA1, CDK7, CDKN2A, CHEK1, ERCC1, H2AX, MLH1, MSH2, MYC, NTHL1, OGG1, PARP1, PCNA, PRDX5, RBX1, TP73, XRCC1, XRCC2, XRCC3
